Paper: PMC3105596
Gene lists read by software from the paper's tables and supplementary files (Rummagene). Names were converted to human gene symbols, whatever the organism studied; row order is not kept.

Column: v1.xml-Table_2-Gene_symbol
Genes (5): CHST1 ELOA IGFBP4 ADRB2 FAM168B
